Paper: PMC8497894
Source: Rummagene, which extracts columns of genes from supplementary tables. Genes are given as human symbols even where the study used another organism, and not in the table's order.

Column: Table_2.xlsx-Fig_1F-Unnamed_0
Caption: Click here for additional data file
Genes (14): AQP4, S100B, GJA1, SOX9, SLC1A3, ALDH1A1, OLIG1, NEUROG2, SOX10, OLIG2, RELN, NKX2-2, GFAP, NFIX
